Paper: PMC13233097
Source: Rummagene, which extracts columns of genes from supplementary tables. Genes are given as human symbols even where the study used another organism, and not in the table's order.

Column: v1.xml-Table_2-Symbol
Genes (37): PLG, TF, TMEM63C, GSN, SERPINF2, CASP3, SERPINC1, MPO, SERPINA1, FGB, C5, CFI, LGALS3BP, BMP1, ABCC9, NRP1, FGG, HABP2, F2, CD109, VTN, BOD1L1, FGA, SSC5D, C2, AHSG, CFH, CFHR2, PRDM1, HSPA1B, C3, SERPINF1, HPX, C9, PCOLCE, EFEMP1, ITIH1
